Source: Rummagene, which extracts columns of genes from supplementary tables. Genes are given as human symbols even where the study used another organism, and not in the table's order.

Genes (143): ABL1, AKT2, APC, APC2, APPL1, ARNT, ARNT2, AXIN1, BCL2L1, BCR, BIRC2, BMP4, BRAF, BRCA2, CASP3, CASP8, CBL, CBLB, CCDC6, CCNE2, CDC42, CDK2, CDK4, CDK6, CDKN1B, CEBPA, CHUK, CKS1B, CREBBP, CRKL, CTBP1, CTNNA1, CTNNB1, CUL2, DAPK1, DVL1, DVL2, DVL3, E2F2, E2F3, EGLN1, EP300, FGF11, FGF13, FGFR2, FGFR3, FN1, FZD3, FZD5, FZD6, GRB2, GSK3B, HDAC1, HDAC2, HSP90AA1, HSP90AB1, IGF1R, IKBKB, IKBKG, ITGA2, ITGA6, ITGAV, ITGB1, JAK1, JUP, KITLG, KRAS, LAMA3, LAMA5, LAMB1, LAMC1, MAP2K1, MAPK1, MAPK3, MAPK8, MAPK9, MLH1, MSH2, MSH3, MSH6, NCOA4, NFKB1, NFKB2, NRAS, PDGFB, PIAS1, PIAS2, PIAS3, PIAS4, PIK3CA, PIK3CB, PIK3R1, PLCG1, PLD1, PPARD, PRKCA, PTCH1, PTEN, PTK2, RAD51, RAF1, RALA, RALBP1, RALGDS, RARA, RASSF5, RB1, RELA, RHOA, RXRB, RXRG, SKP2, SMAD2, SMAD3, SMAD4, SMO, SOS1, SOS2, STAT1, STAT3, STAT5B, STK36, STK4, SUFU, TCF7, TCF7L1, TCF7L2, TFG, TGFBR1, TGFBR2, TP53, TPM3, TPR, TRAF1, TRAF2, TRAF3, TRAF4, TRAF5, TRAF6, VEGFA, VHL, WNT3, XIAP
Column: 12935_2020_1172_MOESM5_ESM.docx-0-PROBE
Caption: all participated in the “PATHWAYS_IN_CANCER” exhibited in the PPI network (Fig. 6b, Additional file **5**)  Additional file 5: Table S4. The enriched genes of cancer-related pathways

Genes (5): APH1A, GAPDH, NCSTN, PSEN1, PSENEN
Column: 12935_2020_Article_1172.nxml--Gene
Caption: Total RNA was isolated from cells using TRIzol® reagent (#**1**)  Primer sequences and their product lengths in qRT-PCRPS-1ReversePEN-2APH-1NCSTNGAPDHU6

Paper: PMC7092570
